Paper: PMC6615366
Gene lists read by software from the paper's tables and supplementary files (Rummagene). Names were converted to human gene symbols, whatever the organism studied; row order is not kept.

Column: tvst-08-03-50_s04.xls-Table_S1-Unnamed_5
Caption: three most common point mutations. A total of 12 variants were present as nonsynonymous (**Supplementary Table S1**)  Click here for additional data file
Genes (9): MT-ND2, MT-CYB, MT-ND5, MT-ATP6, MT-ND6, MT-ATP8, MT-ND3, MT-ND1, MT-ND4
